Paper: PMC5786828
Source: Rummagene, which extracts columns of genes from supplementary tables. Genes are given as human symbols even where the study used another organism, and not in the table's order.

Column: fimmu-08-01996.nxml--Ortholog_in_mammals
Caption: enzymatic steps as presented in Figure 1 with the respective functions outlined in Table **2**  Aspergillus fumigatus tryptophan (Trp) metabolism genes and putative protein function–IDO1AFMIDLAAOAADCMAOAALDH
Genes (5): AFMID, DDC, IDO1, IL4I1, MAOA
